Paper: PMC6190866
Gene lists read by software from the paper's tables and supplementary files (Rummagene). Names were converted to human gene symbols, whatever the organism studied; row order is not kept.

Column: Table_3.XLSX-Sheet1-Unnamed_1
Caption: Supplementary Table **S3**  Click here for additional data file
Genes (257): PRKX NSUN5 RBPJ MVD CCAR1 PITPNM1 SAMD11 TYK2 PRSS35 HLF F2R RUNDC3A PDZRN3 MTSS1 MYH7B MSMO1 GPKOW CNOT2 YIF1B IQSEC1 FAM107B AACS PIM3 MANEA TMEM41B TSC22D1 PIK3R3 ANTXR1 FKBP11 GXYLT1 BDNF NAA38 SELENOH USP6NL STXBP1 NFATC2 QSER1 WIPF2 RC3H1 SORT1 PRKRIP1 NUDT18 CCL4 TUBA3E SLITRK6 NTN3 TMEM101 SNTB1 CPED1 NFKB2 CALN1 HIPK1 GPR157 MMS19 SPATA13 NIBAN2 PAN3 POLR3A WDR55 TARBP2 IL11 SLC7A6 MMP14 F2RL1 GMFB ENTPD1 RMDN3 DTX2 PTPRO APCDD1 CYP51A1 ADPRM TUBB4B RPUSD3 CAD CAB39L SOCS3 SRGAP1 NARF HOXC10 CEBPB HYAL1 COMP PIK3CA NBEAL2 FDPS TMCC2 METTL23 CNIH1 KHSRP PLEKHH3 NCBP2 RANBP1 NPR2 RSPO1 GDPD1 MAN2A2 SREBF1 ANGPTL4 TNS2 GGT1 CHTF18 FAM13B PRKACB GALK1 FLT1 PNRC2 SLCO4A1 RTN4RL2 TNFRSF11B FHOD3 VDR WBP1 LRIG3 KLF2 GHDC CHN2 LSS DKK3 CCN2 GDPGP1 TBX3 PRODH MAFF POSTN DIO2 LAMB4 SLC6A1 DDIT3 CCNG2 TNK2 OSGIN1 MXD3 UBTD1 OSBPL7 NPB SOCS1 ID1 NXT2 CX3CL1 SC5D PIM1 POLR3D NR4A3 RFTN2 SLC25A10 MYC GPR137C SMPD1 DAAM2 BCL2L1 UBALD2 ALDH1A3 MMD SDC4 ID2 TNS4 LIPG BGLAP BEND2 TIMM10 PSRC1 CLCF1 JDP2 LRRC32 APC2 IDI1 SACK1B PAPSS2 PLEKHA5 NOTUM TUBB2B SH2B3 EDNRA TUBB6 DUSP5 FUS SLC30A10 PTMS ABCA7 TNS1 FGF2 PREB INTS6 CLPP CSRNP1 STOX2 NCOA2 PLEKHG1 TGFB1 SMARCA4 JTB TUBA4B ACBD4 SRSF3 SDHC TRIM3 RAB23 SELENOW TUBB2A MVK RBMS2 PRMT5 SLC8A1 HTRA1 RCCD1 SPHK1 ZNF703 FOXO3 TUBA1C OGG1 TAMALIN CRISPLD2 ZYX DUSP7 C1QTNF3 FOXC2 TUBB PCDH18 SP1 TASP1 MTMR8 ACSBG2 SMC5 CFLAR ID4 AHR NEDD9 FAT1 CHAC1 MAZ ELMO3 NHLRC3 RASSF1 SPC24 YWHAH HDAC9 SRSF6 KIFC1 GPC1 SLC25A37 INTS6L CENPA NICN1 CREB1 ADAMTS5 SLC25A13 GIT1 CNN2 FMO3 DNMT1 LUM YLPM1 UBE2L3 ACVR2A COL1A1 TP53INP1

Column: Table_2.XLSX-HPI_OE-Unnamed_1
Caption: Supplementary Table **S2**  Click here for additional data file
Genes (1783): ZMYND8 WDR83 SF3B1 TIAM2 SIN3A CTC1 IRF2BP2 IFI30 RFTN2 FITM2 LRRC8D NKIRAS2 HMGN1 SF3B5 RRAS2 SH3BGRL3 CAST VWA5B2 LIN9 USP10 IQGAP2 NSDHL CPNE2 KPNA1 HOXB1 HSPD1 GPI ARL4C ADAM17 ZDHHC20 GTPBP8 SIPA1L1 LRRC32 TBCCD1 GRK2 COL5A2 VASP UBL3 IDI1 CLMP RPL8 IREB2 COL6A3 PDHX AURKA TLE3 IRF1 ASPM PACS2 PFKFB3 ATP6V0A1 GJA1 FAR1 DNA2 FOCAD MLF1 PTPN13 PCIF1 INHBB G0S2 NOC2L MXRA8 SSB HNRNPA1 ADAM9 FAF1 BMI1 SFN SYNPO MPP1 RPS10 STK11IP TRRAP MYO18A IVNS1ABP MXD3 RPS27A NCAPD2 HIGD1A CCND3 GTF3A MBP COX6C CERKL PLEKHG4 CDT1 BORCS6 PIEZO1 MRPL2 EXTL3 EBAG9 NCAPD3 LARP7 ZCCHC8 EZR ARHGAP11A NOL8 PHETA2 INPP4B HMOX1 SSBP4 B4GALNT3 DAAM2 SHISAL1 XPO4 SLC4A7 RSPRY1 CLINT1 PUM2 MVD KCNS1 TRABD2B EFEMP1 UGP2 EPS15 TAGLN SRSF5 AQR PDCD11 RAB33A SIDT2 RARS1 CDCA2 TP53INP2 SMC3 SYAP1 SCOC HAUS3 NBAS C12orf57 NOP14 ASB1 ACOT7 AP3B1 KLF13 P4HA1 ANTXRL SAV1 IRF2 ZDHHC1 FKBP7 ACLY C1R GEM SLC19A1 RNF128 ACACA CEP192 SLC16A6 NCK2 CANT1 SRP68 ATXN1L ZNF148 ZNF654 WWC2 EDA2R MTHFD1 CCNB2 SURF2 ARHGAP5 PDZRN3 ESCO2 DENND2C SLC5A1 CD93 RAI14 CGAS RAB18 ZXDC KPNA6 RPL23A HOXB2 PLD4 IRX1 LAMTOR2 GPX7 RUMY1 FEZ1 NUAK1 UBXN6 SOCS5 ITGA11 ETF1 TOMM22 PISD NAA38 ZBTB16 ACAD8 BGLAP CCNF PITPNM1 UBALD2 CHN2 AHCTF1 SC5D COL27A1 TK1 HK1 PTPN21 ATP8B2 DDX24 SGPL1 SLC25A20 LIPG OGFRL1 CTNND1 VPS33B POLE4 LAMC2 MXRA7 GSPT1 PARVG LMO7 PALM2AKAP2 MCRS1 TARDBP SEC23IP GAD2 MAP2K1 PRIM1 CYP3A7 MRPL16 HYPK ZNRF1 USP32 OSMR IP6K3 ATOH8 KLHL25 TXNDC11 ANKRD11 UBR3 SLC12A4 GPT2 AMOTL1 ABCC5 VCAN GMNN MFSD2A EEA1 IQSEC1 ATP5MF RPS3 MEAK7 CASTOR2 SMDT1 SNRPB ANKLE2 HSD17B12 MYBL2 LETM1 MAP3K5 RHOJ HAS2 DDA1 RPL19 FSTL3 NUP214 HNRNPDL CSRP1 SPECC1 RALB AHRR UBQLN1 HNRNPH1 RAB26 VPS54 NFATC2 ATAD2 RABGGTB PARP1 SLC68A1 CHMP6 DLGAP1 UGGT1 RAB2A ATP10A RSL1D1 USP36 PIM1 TMEM184A PAPSS1 NDE1 H2AZ1 CD59 NDUFS1 UBALD1 LIF MCM6 NUP88 SLC39A10 MPDZ CERCAM HDGF TUBB4B SIRT6 ITGA8 NPDC1 CALD1 TXNRD1 FAM107B KMT2E INTS1 ACBD6 CCNG2 ATP13A3 RPAP1 FBN1 ADAMTS17 ANP32A HLCS ZEB2 FAHD2A CDC42EP1 PIK3R3 NRIP3 RPL7 CCNA2 RPL23 SRF RNF24 TRDMT1 HERC1 EIF4B ADPRM KNTC1 PAK1 ENO2 BARD1 POMP AXIN2 PTRHD1 HEBP1 LAMC1 GPX3 PABPC1 RAB43 VASN MYD88 CFAP251 FNDC3B PHF6 THY1 CCSER1 STOX1 CNIH1 KLHL5 ZNF281 VPS26A NABP1 DDRGK1 NUMA1 CCNE2 MCAM PLA2R1 CDKN2A SOD1 DBF4 CREBL2 TACSTD2 CDK5RAP1 CBY1 PGAM1 RNF216 L3MBTL1 COLEC10 PITX1 ATF3 SNX21 MYOF MKX CAVIN1 TNFAIP6 NCAPG MAX STK10 VEGFA ITIH5 DOCK7 SORT1 CENPT CDC25A CS TNC GPR153 TRNAU1AP DDX6 NEK6 MMP24 AIMP2 HEATR3 G2E3 TMEM150A POSTN NBEAL2 EVL TIGAR MTCL1 EVI2A HIF1A STK17B CBFB RESF1 CYBA NFKB2 MTSS1 RPS11 MFN2 SBNO2 CSRNP1 RPS8 SVBP MRPS21 ZNF518B MSL3 SLBP CELF1 FBXL5 CCDC80 CHURC1 DOCK1 SOX7 EDA SST CFAP44 SRGN TGM2 MAPK1 DOT1L TMEM161B BRCA1 SH3PXD2A BORA RRM1 TLN1 ZBTB10 CDC6 FASTK P3H1 TRIM35 PITPNB ITPR1 VGLL3 PML PIK3C2A UBE3A LONP2 DNAJB4 AZIN1 FTH1 CEBPG HS6ST2 LAMA5 DSE CITED4 CNOT2 HLF GCNT7 IL17RA TARBP2 CDON TUBB2B NEK2 ADO CNNM1 ALMS1 EIF4G2 MMS19 G3BP1 P4HB INTS6L ID2 MKI67 SLC71A1 YTHDF1 CENPF RPRD1B MISO1 SLC2A3 CCN2 BBS9 OGDH LPCAT2 KLF15 SLC43A2 TOMM34 CLN5 AMHR2 DGCR2 PLEKHA5 TOMM40L C1QTNF12 GALNT17 MTF2 SCAF4 ESPL1 MIDEAS MICAL2 LRP8 SHC4 TIMP3 EXOC6B FADS1 RB1 NIBAN2 PTPRO FMO3 RPL37A PALM TCP11L2 ADSS2 NSUN2 TPM1 SOCS3 CCT6A RUNX1T1 HMCES NKD1 FOXN2 PRODH FLT1 RNH1 MCUR1 PODN GCG TFRC SLC7A1 HSPA5 FAM180A SLC35F5 KLF11 GPX1 KPNB1 BTF3 ZNF395 SLC25A10 SMTN GMFB PTMS ABCC4 AP2B1 RIPK1 KCNJ5 TOP2A RLIM ANKHD1 TOMM70 ZBTB11 CCT8 FKBP1A UBE2H TMEM177 TSLIG3A COPS7B ZFPM1 BUB1B RHOA LAMTOR1 THAP5 NTN3 MAP1A KATNBL1 SPTBN1 RAB3IL1 TGFB3 VPS35 NDUFAF8 AAK1 CAD ASH1L RANBP3L CNOT9 FNBP1 LOXL2 DNM1 FUT8 NACC2 GGT7 ALAS1 AGL SPTAN1 TNS1 CYB561A3 QSER1 SMPD1 CCDC28A KLHL13 ETS1 ATF7IP CBX6 DCTN4 ABRAXAS2 BLOC1S1 ADAMTS5 PRKN PAIP2 CFL2 ALX4 DNAJB9 INSR CPED1 PIGH MRPL22 SP5 GLCCI1 STAU1 EPDR1 HTRA1 TMEM164 MPZL2 DCAF6 NUP35 CEP55 KLHL24 GCN1 CMKLR1 HDAC9 NAGLU WDHD1 JAM3 RAB39B ARIH1 PSMB4 ERP44 NEMF AKR7A2 CABIN1 STAB1 CNN2 LRRC20 NPM3 IFT57 USP54 CFLAR FGF8 NR4A3 SREBF2 ZNF362 USP31 BCL2L1 PAMR1 SHF AGPAT2 NABP2 CHCHD10 CAMTA1 RBM15 WIPF1 MCM4 RBM38 RAD50 GANC TCF12 ACTG2 WDR76 SLC16A3 TPM4 TRMT61A ABCB6 ALDH1A3 PGM2 BAZ1A IRAG1 GASK1B KDM3A CHAC1 CREG1 CLUH AP2A2 NLRC5 ITGAV SLC39A6 RAB24 RANGAP1 ID3 FOSL2 PPM1L H1-0 LHFPL4 ATXN2 GEMIN5 SHMT1 ADRA1B VSTM4 PIAS1 MEIS1 RPL22L1 GMDS MVK SMIM20 ORC1 RFFL MYO1E NEDD9 HHEX AURKAIP1 SNCG ANTXR1 NUP43 TES SIK1 NARF CEP68 EZH2 ATE1 UHRF1 B4GALT2 CASZ1 GABARAPL1 PHF2 SEC31B KLF7 BLOC1S4 TAS1R1 HDAC4 PPM1E PWWP2B ENDOV SAPCD2 DHCR7 IER5L ARMC7 PTP4A3 DOLK BAZ1B JARID2 EGLN3 EIF3H CYP51A1 MC1R PPP6R3 MTMR6 HYCC1 PTAR1 PPP1R3G HMG20A EEPD1 AIDA LPAR1 DEDD EEF1A1 RPL3 DYNC1H1 ADGRG1 HSD17B11 RPL11 EPRS1 COL7A1 TNPO1 TMEM223 LSS PRIM2 VCPIP1 PNPLA8 CLASP1 SMC5 RBM26 ACSL1 GOPC CLTCL1 SACK1B IARS1 TGFB1 DCAF10 GGT1 ADARB1 ARHGAP28 TANGO6 HIC2 NOL9 VGLL4 FAM199X STN1 KCNK4 SIRT1 GPR137B UBL5 PRCC LTA4H BDKRB2 HELLS NDUFB5 IGF2BP3 STAM SHISA4 SLC7A3 RCOR1 PACSIN3 FBXO25 RPL12 XRN1 XPO1 BACE1 MTHFD1L STX2 FBXO33 COMP FRRS1 SWAP70 JMJD1C NAA25 TAF5 GPX4 NPLOC4 RBMS3 ATP1A1 YPEL1 SDK2 RASSF1 MGAT4A LMCD1 HSPB1 ITPRIP PDE4C FANCA RASSF2 ACAP2 CCDC102A SDCBP FBXL15 MSMO1 COL6A1 IFFO2 NSF ZYX NOLC1 ZNF628 TRIM8 OSBPL7 PAK3 EDN1 PAXIP1 AMD1 USP47 ZNF711 BLMH RPSA MLLT3 SMC4 POR SPTLC2 MIS18BP1 SLC25A36 EMSY USP2 PKD1 CAB39L PDE4B LMO4 INF2 CTR9 RFTN1 RETSAT MAEA SLC46A1 CDR2 BOD1 SFXN1 SMARCA2 MARCKS WDR12 USPL1 GLS FAAP24 FCHSD2 RANBP2 TM2D1 UBE2M RALGDS TP53INP1 SHROOM3 CSE1L COL18A1 MCM2 GXYLT2 NOTUM UTP25 MYLK2 BPGM PLK1 USP37 TNKS2 RPS26 ROPN1L RPUSD3 DUSP23 LONRF3 IPO8 NCBP2 TGIF2 UCK2 BCAN KIF15 ELAPOR1 SYNCRIP RPS25 NCOA4 RPH3A TNFRSF1A CAPN11 TPR ERG28 MPPED2 RAB31 TBL1XR1 PRPF8 STIM1 CTNNA1 SETD2 DIS3L FHL1 BCAR1 SASH1 RPA1 FOXO4 TRPM7 OXSR1 GALC PAN3 TRA2A VPS4A CCBE1 TAF11 SPG7 LRPPRC PLPPR5 XPR1 HDAC8 GSTM2 SETD7 GDPGP1 NDOR1 SREBF1 EMX2 NOB1 MON1A PTRH2 GTPBP1 MAFF DSCC1 DUSP1 DIAPH3 RPS12 PPP1R9B ARHGAP27 DENND3 SEMA4B PXDN ZNF512B AQP11 THAP9 PACSIN2 PPIA ELMOD2 SMCHD1 CAMK2D SCD PGAP3 STAT1 AEN FBXL3 RBPJ PCF11 AEBP1 GLIS2 LIMS1 CEBPD FOXC2 TTF2 RBM43 ABCE1 AKAP11 ULK1 NICN1 DIAPH1 IKZF5 COPB1 RPS6KA5 ICOSLG CCDC28B RHEB SUN1 NSMCE1 GLI3 CUL1 ERO1A ITGA3 OGT PMP22 GK5 FLVCR1 ITIH6 MST1R RDH12 MAGT1 MAP3K14 EDRF1 SMARCA5 RPS14 LUM TNK2 SMOX BHLHA15 FAM13B TSR1 TIPARP PCNT C1D PDS5A RTN4RL2 CDYL2 FAM43A PARD3 DNAAF5 ARHGDIG NPPC DDI2 ATP6AP1 WDR89 MEX3B ABCF3 DDX46 PGAP6 PAPSS2 SRGAP1 CANX HOXA7 DDIT4 XPA POGLUT3 P4HA2 AQP1 CDCA7 MPV17L2 VDR PLD6 GIT1 TNFRSF11B HSPA8 CAP1 WASL NT5C3B CLK1 COPA TMPO TCOF1 KHDRBS3 LIG1 CNTF NRN1L HEATR1 UBA52 CTNNB1 SEC24D PTGR2 GSKIP IGFBP4 RPL32 ELOVL5 SOX13 GDPD4 STAT3 KIF1B SEC61A2 GTF3C6 KLF2 ZDHHC8 SMAD5 SLC38A1 MRPL43 NCOA2 TPX2 EFNA5 PDIA4 HSP90AA1 UPF3A FN1 RRAGD PKIG CAND1 AARSD1 LRCH3 SH3PXD2B IL18 HOXA2 ZHX3 MYO9A CDK2 LRRC8B RNF217 CTIF DIP2B PASD1 PTBP1 TRAM1 NFKBIB EXO1 FLNB COL5A1 IL13RA1 RASA3 NUSAP1 NTN4 DPYD CHD4 MAD1L1 PFKP PREP GYS2 ABHD6 NDUFB2 KIFAP3 TRIM45 FADS2 TOR1B GNPNAT1 CKAP4 SLC26A11 UBFD1 LMNB2 AP1AR C1QTNF3 SMO LMNB1 RIOK2 WDR48 ODC1 AGO3 CHD1L CIART SAYSD1 NDUFB8 TNFAIP1 TMC6 CNPPD1 YBX1 SAT1 TUBG1 ATP5MC2 DCK WBP1 DDAH1 NOTCH2 CDC5L SLCO4A1 TOP1 PTPRJ BMPR1A FADD PIN4 URM1 ECT2 RPS4X ID1 RFC2 SELENOH MED29 NES NFKBIA WBP2NL VASH2 MLEC DUSP7 PFDN2 IL1R1 TRAPPC9 CAB39 SLC35E4 UBAP2 MCU EIF3F MYO5A AMOTL2 F8A3 TBX6 PANK1 FNDC3A LRIG3 PHLDA1 CLIP2 LIN7B UTRN VPS13B TXNDC16 PLEKHH3 KREMEN1 UBR5 SLCO5A1 LRRTM4 EEF1D TUBB2A SETDB2 ING4 RASD2 GTPBP3 ERBB3 ATP5F1A BRIP1 HSPA4 SHCBP1 RPL9 ATP2B4 SCARA3 FLI1 GOT1 ZNF821 RPLP2 ARHGDIB HID1 ANGPTL4 VMP1 JTB EDC4 PLEKHO2 KIF3A CREBRF CSF1 SDC4 WRN HSP90B1 HNRNPU CSPG4 FHOD1 OLFML2B PREB FBXO8 RACGAP1 PCBP2 HIPK2 MON2 USP7 URB2 BMP2K MZT2B BAG3 MSH6 THAP12 RPL27 FAM110D FOXO1 PUS1 CD82 TLE5 LSM14B GPS1 GINS2 PNRC2 NMI CRLF3 PDCD4 MCM3 CEBPB LAS1L CMPK1 CDV3 CDK5RAP2 CLIC4 TFAP2C APC2 HAUS6 KIRREL1 ST6GALNAC4 RPLP0 USP12 MAD2L1BP EIF1 DNTTIP2 CHORDC1 LGALS1 ABLIM1 SLK EARS2 KIF20A ERH SRSF7 KIF18A STAMBPL1 DUSP4 CENPC LCLAT1 YY1 PCDH18 TBC1D10A SNTB1 SYNGR3 PPIC SEC24B RPUSD4 CHTF18 METTL23 HMGCR CHAF1B ATP6V0B OGG1 ADI1 TAAR1 PAICS MGAT4B ACSBG2 IGF2BP1 CALHM2 SACK1D DCAF13 VAV3 VCL UBE2F TTI2 MELTF SLC6A8 IFNAR1 FBXO32 GABARAPL2 MBTPS1 CDC73 ARGLU1 KMT5A ENTPD1 RPS16 PTPN12 MFSD1 BBIP1 SRRM1 SUGT1 HAPSTR1 EEF2 PSRC1 EMC8 GTSE1 CDK6 KPNA4 COLEC12 SMARCE1 RPL37 CCAR1 GPR107 SGSH PLEKHM2 INHBA PARVB TXNRD3 PRR11 FHOD3 YTHDF3 ARPC1B ANKRD17 RNF122 MYH9 TBL1X RIOK3 ID4 ARV1 GAB3 ARHGEF11 FOXO3 WSB1 NOC3L RPL39 IFRD1 CDK19 ITGB5 TGFBR2 MXD4 UBE2I ZNF503 SNAI1 RASAL2 MESD WDR75 RXRA PRC1 NPR2 CEP152 ATP5IF1 DAAM1 EME1 MBTD1 INTS7 TOMM5 IL1R2 EPB41L2 SESN3 RIPOR3 COXFA4 CKAP5 TANC1 COL3A1 RIF1 MAP4 ELN SBF2 CARD11 OGA SOCS1 LUC7L3 FOXO6 ABTB1 STAU2 ENDOD1 FASN RALA ABHD17A PNN CARD19 RASGRP1 RSPO1 MPHOSPH10 PRICKLE1 ETV5 RBMS1 PGLS ANAPC16 RTN4 LRRC8A PSMB2 TMUB1 RAPH1 SDCBP2 NAT10 PGP ACTR3 RALBP1 EEF1B2 WIPI1 DAD1 MADCAM1 MAP1S SEC24C DKK3 TASP1 SLC30A10 FDPS AGAP1 PUM3 NAPG SERPINH1 HOXA3 GPR137C FKBP4 RPL10A NDUFV1 MYADML2 SLC25A24 CENPI TRABD PHRF1 SUPT4H1 LAMTOR5 HIPK1 KIF11 SUSD6 NNT TENT5A RPL35 ALDH18A1 PRR22 ERLIN2 TIMM10 PRR5 LOXL3 STK4 PANK3 TACC3 GHSR EIF4G1 SPHK1 RPS6 MCM10 FOXP1 IP6K2 HOXC6 KAT6B GSDMA SOCS7 LIMA1 ITGB4 USP9X C12orf75 ZDHHC9 AACS CENPE TICRR ERCC4 NPM1 IGSF9 SPDL1 CD44 UTP6 FBF1 CUX2 LTBP2 VPS33A CBFA2T2 EIPR1 MAP3K20 PDS5B LRRC58 METAP1 SQSTM1 KCTD15 SPATA22 CYRIA USP50 ACSL4 NMRK2 CD164 LARS1 DTX2 RRM2 SQLE BCR SNRNP25 BCL10 CPN1 PARN ASMTL CD226 PIMREG LONP1 CDH2 MRGBP TMEM52B MICAL1 FBXO2 SDHC DIO2 KIF23 SDF4 ADAM8 PLOD1 FAM53B PNRC1 POLR3A TRIM3 TMEM184C DCTN1 TNFRSF19 EI24 POC1A CHM FANCI RRP12 BLZF1 CCL4 FBXO6 PEAK1 PPP2R5E EDEM3 ING3 HSPH1 LRRC8C ANKRD13D TARS1 LPGAT1 IPO9 GPC1 INKA1 TRIP13 EPHA2 ANKFY1 KDM3B TXN EED BOLA3 SGK3 MYH15 TUBB6 PCMT1 CSTB TEX10 RBM45 OAF CRIM1 AFAP1 APOA1 RPS3A AIP NUCB2 NANOS1 NREP TTPAL NFE2L2 HSPA4L KBTBD2 KPNA2 TUBA4B SPOPL TPT1 KIF5B GAS2L3 APLP2 NUP93 DIXDC1 NF2 TMEM131 DLGAP5 TNIP1 OPTC LTBP1 BIRC6 RND3 BDNF LDHA UBTD1 PLEKHH2 SDCCAG8 SUZ12 SMIM3 CRISPLD2 EN1 NOM1 DCUN1D1 CPD TARS3 PHLDA2 ITGA6 NPFFR1 RPL15 MAP3K3 APLNR COX7C ATP2A2 RUNX2 MTUS1 YBX3 RRAGB CAPN6 LBH FGF18 DHTKD1 MYH10 ANLN THOP1 NKRF RFC1 TSNAX IMP4 BHLHE40 CSF3 ATAD5 TBCK HCFC2 DDX3X TPST1 RHBDF1 RPL22 MICALL2 EDNRA THRB RASL11A ELMO1 FOS LRRFIP2 SH2B3 ATG14 TUBA3E SERP1 CAVIN2 PIM3 ARL5B LRIF1 KIAA1210 BAP1 AEBP2 TMEM64 DTL NUP205 SLC27A1 PTTG1IP PDRG1 KIF18B RIIAD1 QPCTL TRIB2 GHDC SYNRG KLF9 ANKRD10 HSPA2 SAMD11 FKBP5 NUP155 HOXC10 CELF3 DENND4A CEP170 RACK1 HDAC7 MYC ANAPC4 ABHD2 TMSB15B RPL31 DNM1L SLC1A4 USP1 EXOSC1 SLC8A1 DUSP14 GNAL SH3BP4 SLC25A32 STMN1 ATR BACH2 E2F7 PPIB SEMA3D MIMS1 ANO5 ASCC3 ENAH NISCH KIF26A HJURP RRBP1 RNF43 PRSS35 NUP153 DHCR24 LY75 AOC3 CDC7 CLTC APCDD1 TNS4 TSC22D1 ZMYM2 PWP2 ATG13 ATP5MJ SMC2 EPS8L2 INTS6 GNB1L F2R CALHM5 UBA2 NME2 TST FDFT1 INSIG1 SETD3 SHQ1 STARD4 YWHAH TTL ADAMTS9 CKAP2 PDK3 SPAG5 CCDC50 TP53BP2 KTN1 PTDSS1 IPO5 TUBA1C RMDN3 PCMTD1 STXBP6 CLCN7 SLC29A4 RPS2 EGR1 BDKRB1 PCGF5 ATP2B1 MMD CCT5 SRSF3 SHOC2 CCDC25 SEMA4C SMURF2 MCM5 PDE8A NAA15 RAB8B HEXIM1 PARP16 PTPN1 THBS1 RANBP1

Column: Table_1.XLSX-WTvsOE-Unnamed_1
Caption: Supplementary Table **S1**  Click here for additional data file
Genes (1121): PDIA3 NR3C1 FGF2 CRLF1 ADAMTS8 NUDT4 MRPL9 BMPR1A CCDC186 IL1RAP PACS2 ECM1 FBLN5 ABTB3 CCDC6 JPT1 NME3 PREX2 FBXO32 MAP2K1 TUBB6 PLK1 PRELID3B BEAN1 HEPH SOCS5 PLEK2 SFXN1 SEMA4D MGST3 SP5 COX6C ZMIZ1 LRRC20 SUPT20H MYOM1 PDZD8 CLXN METAP2 NRG1 IRF7 HIP1 MTUS1 FHIP2A FXYD6 ITGB5 CBX3 RAI2 ELOVL6 HYPK TXNDC12 PSMD4 TUBA3E VDAC2 ACSL4 RAB30 GOLM1 RHBDF1 CREG1 HDAC9 ZDHHC20 ACOT8 RGS7BP PM20D2 SCN4B HOXB4 FADS2 FMO3 MMP2 TCF12 WDR45B PODN MRPS21 GDPD4 RAC3 TXNDC16 SGPL1 MTHFSD CCDC80 EIF3A SMKR1 RPE ACTB METRNL LRBA ASS1 ADSS1 RMI2 BDNF AQP1 GK5 ANLN SRSF6 SLC2A13 ATXN3 PIK3R3 POLR3A IL17REL SCARA3 CHSY1 CTSZ NME2 CCNG2 CTIF ATAD1 FOXP1 ATE1 MBNL2 GCNT7 TEDC1 ECE2 RUNX1T1 IL18 NADK BNIP3 HELLS IGFBP5 HK1 KCNK4 INSR HPRT1 CAVIN1 UBAP2 FRMD6 DPYD IDI1 UNC5B NRK ZBTB16 LRRC45 CDC20 PRNP ARPC1B PSD3 CYP51A1 PMPCA ATG13 ANTXRL CHTF8 SAP30 CHPF TNK2 ELFN1 MSMO1 KIF9 HLA-DMA CCN2 CRISPLD2 HPGDS FBXO39 JTB SLC44A1 ENTPD7 ZFPM2 CDON MTSS1 CHCHD10 TYSND1 FAM107B JPH3 FOXG1 LAPTM5 FLT1 NMNAT3 PWWP2B STAG2 EIF3L ENPP3 COMP VDAC1 PLTP TYMS SLC16A6 TPST2 MID1 LAMB1 MYCBP2 TMED5 SOD2 UNC5A IPO13 ACAT2 MVK SACK1D C1QTNF8 CSRNP1 FNIP2 SGF29 PSMA2 EBF3 PLCE1 CDKN1C GEM LINGO1 IL33R LIPG DPT DCN CXCL12 FOXO3 WBP1L FAM149B1 OAT P4HA2 NDEL1 ATOH8 CTSA AHR CDK2 NBEAL2 TPX2 FANCA PLS3 PRKG1 TTYH2 CAPN6 CPNE2 KHDRBS3 TSC22D1 PLOD1 RAB23 DUSP7 MBTD1 ATF3 BAHCC1 ELMO3 SEMA3D GNG10 RNH1 CKS1B ONECUT1 COL13A1 RPS27A WASL GFOD1 CHAC1 TGFBI PTEN PLPP3 DNER PHGDH PRKCB EFNB1 EPHB1 FYCO1 CCDC88A ADRA1B CAST USP14 AGBL4 COL1A2 EPHB2 YWHAZ OGG1 SOCS1 RGS2 SERPINE2 DTYMK PCDH19 NPDC1 PRODH VASP ZNF365 CD164L2 PLXND1 ITGB1 G0S2 PTK7 BICD2 GALC RGS10 CKB PIM1 POMT1 STRN3 ADAP1 PLIN4 PRKN AFF1 EZR CYBA GTF2F2 H2AZ1 EMX2 SDHC MMP9 ZBTB47 MRPL20 DPYSL3 ITGA11 ARHGAP28 TUBD1 LRPAP1 NFATC2 STAMBPL1 CPE PRR11 HPS6 ALDH18A1 CCNB3 FOXO4 KIAA1549 CTH HMGB3 SCARF2 SLC25A15 CREB3L1 ATP1B1 NDNF YWHAH C4A CENPA ANXA7 TUBB4B MID2 GLTP HPS1 FAM177A1 PGM2L1 NOTUM AKR1B10 ASPG HMGCR ITGA6 DACT1 ITPR2 THBS1 SPON1 TAF5 IPO7 CAV1 UBE2I HOMER2 PARP16 CEP112 COL6A2 PARG RAB43 CLN5 LUM ST6GALNAC3 IFT57 TCEA3 IL1R1 TRABD2B SPTB TWIST2 SAXO6 COL3A1 HHIPL2 FAM217B ABLIM1 SMOX ATP11A ALDH1A3 NPR2 COPS7A LRP3 SMC5 RASSF2 TFDP2 NPM3 SREBF2 CCDC169 EEF1B2 CYTL1 NDUFA1 WBP2NL ARHGEF7 KLF15 MGAT4A VPS13B TMEM43 LY75 PDCD4 TM9SF3 DYRK3 CNNM1 ITGAV MBP VAV3 MARK3 C1QTNF3 SNRK VPS37D KCTD15 RSPO1 MARCKSL1 PUS1 SNRPE MTHFR GSS RTN4RL2 ASCC3 PSMB4 PPAT WWC3 SOX11 PFKP OAZ2 KLF13 PYGL FABP7 CKAP4 PABPC1 BTAF1 YLPM1 LAMC2 EIF3M PDIA5 MCTS1 SLC7A5 IKZF2 PRIM2 NMRAL1 SLC7A6 CREB1 VASN CORO2B NCKAP1 SAT1 GOT1 CALD1 GFPT2 PARM1 ISYNA1 RAB11A ABCA7 SLC35E4 PIM3 FBXO6 LRRN2 RHOB RFX7 PPEF1 PAN2 PROS1 SKA2 RNF130 RAB3IL1 SLC1A7 PGAP6 RFNG DIPK1B SLC26A11 LRIG3 ADD3 TIMP3 NT5C3B PCGF5 GARRE1 TAAR1 CLSTN2 SMOC2 MXD4 ADAM12 INPP5A PSMB3 ZFYVE27 FN1 HLF ATP6V0B B3GNT2 SELENOS GLG1 IDE SAMD4A COL8A1 BNIP2 GJA1 TRNAU1AP GGT1 AMT CRMP1 WBP1 TFPI SYNPO ZNF703 USP44 GABPB1 ROBO1 NEURL1B SNX9 LRRC32 BMF FAS PARD3B COLEC12 ATAD3A WLS PTGES3 NREP P4HA3 CRIP1 ID4 RFTN1 SEMA3C TFAP2C KAZN OAF TP53INP2 RGL1 SLC25A16 PTGDS UBE2C SIM1 DIO3 LSS DKK3 GMPPB CKAP2 SAMD11 LIN52 TPP1 PDZD2 LRRC1 YPEL2 ECT2 DCK NPLOC4 LRRC71 MRPL46 COL27A1 CCDC93 PSMD10 SH3GL2 CSPG5 TNS3 MEX3B PHLDA1 BASP1 RPS3A DNAJC10 GPX3 EEF1D H4C9 COL12A1 SLCO3A1 SULT1E1 COMTD1 PTTG1IP CA5A BCL2 SMPD1 TBL1XR1 NDUFS2 LSP1 BCKDHB PLK2 TNFRSF10B TGFB1 IL13RA1 SYDE2 CCL4 GASK1B FANCI HYLS1 CD164 ALPL OSMR MFAP5 TNS4 ZCCHC24 MTOR NHSL3 NUDT1 HAX1 MTG1 ANTXR2 MCAM UBE2L3 RAB38 ALDH2 ID2 CAMK2D ADI1 EFHD2 DENND2D SEMA4B TES ASAP1 ANTXR1 HUNK REEP3 CCDC50 SEMA4C MAML2 ADAMTSL3 GNPTAB GLT8D2 FARP1 APC2 ADGRG1 SMAD9 HTRA1 DIO2 ACOT7 NPRL2 NCOA4 CALML4 ITIH5 CHN2 NPAS2 PGRMC1 BPI EEF2 PDLIM4 PTMS TNFSF15 TPRN OSGIN1 L3HYPDH PCDHGC3 CST3 PLEKHH3 QSER1 STOX2 NFATC3 CHST14 CDC6 MVD PIEZO1 CLMP SIAH1 SCP2 ANXA11 NUSAP1 GATA6 LNX2 ELMO1 TCP11L2 RBM19 SMAD3 DERL3 TACC3 RPUSD3 SIRT1 B3GNT9 ZFAND2A RAB31 AP1AR TMCC2 THEM4 CHMP4C TMEM14C TPM3 CDH11 PCMTD2 OSBPL7 INPP5F NUTF2 CCSER2 ACTA2 NUCLEOLIN MFSD12 DIRAS1 CLINT1 NUBP2 MED29 TMEM59 LARP6 C1R PFDN2 MPP1 SDC4 SACK1B TMEM52B RPL8 KLF9 NGF TANC2 PLA2G15 UAP1L1 GCOM1 CSTB YTHDF1 TMTC1 NANOS1 LAMA5 LIG1 CUL4B MPZL2 ERO1A SCD5 ETS1 ACSBG2 CLDN11 MFSD1 DAAM1 PM20D1 ARAP3 NUCB2 PSD PARP8 BMP2 RPS24 FMN2 EDNRA KLF6 MAT1A C1QTNF2 DYSF DAG1 PDK3 VMA21 NT5M DHCR7 TXNRD1 MMS19 ITPR3 CMPK2 RELT NXT2 SLC9A5 PDE7B MARCKS FOXO6 TMEM41B ANXA5 NR4A3 GNAO1 CCDC61 SNAP91 GPD1L SDK2 DKC1 ANGPTL4 PCDH18 CARD19 TIMP2 VEGFC ENTPD1 FBXL7 SRSF3 GAB3 ZNF469 DUSP14 FZD6 PSMD1 N4BP2 RMDN3 LPAR1 KIF23 STAB1 LAMP2 UBE2H MAFF MRPL14 SRM SNTB1 EFEMP1 PPARG CDK19 PKD1 TRIM62 WSB1 MRPS18A AHRR TUBA1C PPTC7 SPC25 EIF5A2 METTL25B TACC1 GPR137C KNSTRN UBE2V1 PLA2G4A SETD7 ANKRD12 ZRANB1 PLEKHM2 DTX2 HYDIN TUBA4B SHC4 SC5D FBN1 SPON2 TCIRG1 CALN1 ADAM8 VNN1 HEATR5A CBX5 SLCO4A1 TGS1 SLC40A1 MYO1D BMS1 GLI1 PRDX1 MCTP1 CSTA KCNJ5 TGOLN2 TECPR1 LTBP1 LBH FSTL1 WIPI1 GPT2 ITGA3 TAF10 FOXC1 IRAG1 SFXN3 ADAMTS7 USP35 MKX FAM13B RALGDS CIB1 SLC35G1 MAGT1 UST RACGAP1 TP53INP1 AMHR2 MTMR8 RGS9BP RNPEP PDE8A NTN3 ASB1 MAN1A1 ENTREP1 SIDT2 CPPED1 RPL35 GAS1 RASD2 OLFM3 RAMP1 CILK1 CANX MFSD2A NOLC1 TMEM254 MTFP1 IFT54 SDCBP AAGAB GREM2 VPS26A UACA GPC1 EIF4E3 CYSTM1 PHLDA2 TMEM204 CALCRL RAB26 LZTS2 ABTB1 EDEM3 BCL2L1 RASSF1 RAB33B LRRFIP1 RLIM ID1 CALB2 AACS JMJD1C MYC PKN3 ARHGEF3 TPST1 METTL9 ADAMTS2 WDR76 WDR90 RPH3AL AFG2B TRIM8 SLC8A1 KCNMA1 SORT1 TMEM87A TBC1D12 PRC1 TNFRSF19 PAK1 CDIP1 WDR55 FDFT1 TBC1D4 ANP32A CAB39L TNKS2 TIMM23 ATP6V0E1 BUB1B TK1 ITGA8 FAM53B CASP10 MRPL24 SQLE HSPA2 ENAH MFAP2 HEY2 TUBB2A ATP2B4 ZHX3 PRKD1 HPSE EGR1 MEIS1 LOXL3 SPAG5 NTN4 TSKU NXN TXN NRP2 LZTS3 TUBB2B CYTH3 PASD1 AK1 NCOA2 OSTN TMEM258 NARF CPED1 PICALM CUEDC1 DLD GINS2 CCBE1 PHETA2 PRELP RNF6 BLOC1S1 GAD2 GNG2 BBOX1 CLU SBNO2 TBX15 OSBPL10 OARD1 TUT7 MGMT INSIG1 NAV3 CTXN1 SOCS3 NPM1 ARIH1 CHUK ZNF609 YIF1B CHTOP NAA40 POSTN SLC25A13 USP18 C12orf75 IDH2 TASP1 PARVB TBX6 ACKR3 BUB1 ZNF606 ACER3 MET ERLIN2 HELZ2 PML COL5A2 HMGA1 CDH2 NDRG1 IL6R DDX50 WFS1 ESPL1 GPNMB PKIG KREMEN1 INPP4B UBE2T PBXIP1 UBALD2 GBF1 SLK PDE1A UBE2A PAPSS2 NSDHL STIM1 MTMR1 AXIN2 SYNM MYL6 AMMECR1 ACTR3 PPP1R3C RAMAC CPT1A SLC25A5 NEDD9 ITGA4 ADO POC1A TNFAIP6 RNF157 IGF2R DPP6 MXI1 HNMT DAAM2 FAM234A TRPS1 METTL23 SLA THBD KAT2B KAT6B GOLGA3 TNFRSF21 TTYH3 UBTD1 USP54 MTMR2 TAF4B FDPS DUSP6 TMSB4X SYT11 JDP2 SAMD8 SF3B5 LRP12 CBY1 IFI30 RFTN2 EIF3F RPL3 PDZRN3 CBFB OSBPL3 LCLAT1 IGSF9 DNAJC2 TRANK1 USP53 SPATA13 CACUL1 MOCS1 ELF2 SH2D2A APCDD1 NCBP2 ACVR2A BID TMEM150A CD74 OXCT1 TNFRSF11B FAT1 AMOT PLPPR5 CACNA1C PALD1 BPGM SLC1A4 ITCH SGK3 MMP23B GRAP HIC2 FKBP9 VSNL1 KIF26A CEBPB CBARP PPP1R3G SMNDC1 HTR4 C2CD2 ADD2 MIMS2 RNF11 SLC16A3 TERF1 OLFML2B COMMD5 ARID5A KLF2 MSX1 GPX7 SYNGR1 MLST8 SLC44A5 RC3H1 FKBP7 AURKA BCAN PTDSS1 RACK1 DAB2 FGFR1 LDB1 PDIA6 ADAMTS5 PSRC1 MESD GPC4 RAB11FIP2 EDRF1 PHLDB1 PGLS COPZ1 CDH5 MAP1B
